Paper: PMC8504131
Gene lists read by software from the paper's tables and supplementary files (Rummagene). Names were converted to human gene symbols, whatever the organism studied; row order is not kept.

Column: 13041_2021_851_MOESM1_ESM.docx-0-Primer
Caption: according to the manufacturer’s instructions. qRT-PCR analysis was performed using gene-specific primers (Additional file **1**)  Additional file 1: Table 1. Primers for SYBR Green-based qRT-PCR
Genes (27): PAX6, EN1, NKX2-2, NKX2-1, SOX1, GRIN2D, TPH2, GRIN2C, GRIA4, HOXB4, CHAT, GAPDH, NES, TUBA1A, GFAP, FOXG1, AQP4, TH, GRIA3, OTX2, ISL1, GBX2, EMX2, DLX2, TBR1, NKX6-1, PAX7
